Paper: PMC7454179
Gene lists read by software from the paper's tables and supplementary files (Rummagene). Names were converted to human gene symbols, whatever the organism studied; row order is not kept.

Column: jitc-2020-001111.nxml--Gene_protein
Caption: Validated tumor-specific neoantigens are summarized in **table 1**  Table of mutated tumor-specific antigens from the Cancer Antigenic Peptide Databasealpha-actinin-4BCR–ABL fusion protein (b3a2)beta-cateninCASP-5CASP-8CDK12CDK4CDKN2ACLPPCSNK1A1EFTUD2Elongation factor 2ETV6–AML1 fusion proteinFLT3-ITDFNDC3BGAS7GPNMBHAUS3HSDL1hsp70-2K-rasKIAAO205MART2MATNME1MUM-1MUM-2MUM-3Myosin class IN-rasNFYCOGTOS-9p53PPP1R3BPRDX5RBAF600SIRT2SNRPD1SYT–SSX1 or SYT–SSX2 fusion proteinTGF-betaRIITP53
Genes (26): SNRPD1 TP53 FNDC3B CSNK1A1 PWWP3A PPP1R3B OS9 HSDL1 NFYC CDK12 HAUS3 UBR4 CDK4 HHAT SIRT2 OGT ME1 ACTN4 GAS7 GPNMB CLPP NRAS PRDX5 EFTUD2 TRAPPC1 CDKN2A
